Paper: PMC9832413
Gene lists read by software from the paper's tables and supplementary files (Rummagene). Names were converted to human gene symbols, whatever the organism studied; row order is not kept.

Column: 13577_2023_Article_855.nxml--Gene
Caption: used as a loading control. Details of the primer sequences were shown in Table **1**  Primer sequences used for RT-PCRDLC1GATA6CCL2SLFN11RUNX3SPOCK2SPRED1
Genes (7): CCL2 DLC1 GATA6 RUNX3 SLFN11 SPOCK2 SPRED1
